Paper: PMC12810795
Gene lists read by software from the paper's tables and supplementary files (Rummagene). Names were converted to human gene symbols, whatever the organism studied; row order is not kept.

Column: pone.0339956.s001.xlsx-intersection-ABCB1
Genes (75): P2RY12 HCAR2 MMP8 UGT1A9 ERBB2 EIF2AK3 SIRT2 GAPDH PLK1 MMP13 CAT TOP1 LGALS1 UGCG PRF1 SLC2A1 HK1 CTSL EGFR PRKG1 F3 PIM1 ADORA2B SYK HK2 CDK1 JAK2 LGALS9 MME SNCA GSTP1 UGT1A8 MAP3K14 ILK IL1B MAPK1 MTOR SLC10A2 DDIT3 DPP4 BECN1 HSP90AA1 IRAK4 ACE KDM4C LCK MAPK9 DHFR SLC5A1 MMP1 PDE5A BCL2A1 SLC5A11 UGT1A3 ABCG2 HSPA5 TBXA2R GSTM2 MAPK8 ECE1 SLC29A1 MAPK11 PDGFRB KDM5B SLCO1B1 MAP2K1 IGFBP3 MAPK10 ADORA2A PFKFB3 CDK2 AGTR1 PYGM F2 LGALS3

Column: pone.0339956.s001.xlsx-Empagliflozin_Target-ABCB1
Genes (115): KDM4C CLK4 SLC5A11 GAPDH SLC29A1 CAT CDK2 UGT1A8 CHEK1 KDM4D DDIT3 UGT1A9 MAPK8 PYGM GABRA5 GAK PDGFRB MAN1B1 IGFBP3 IL1B MMP13 BCL2A1 SLCO1B3 IMPDH1 CTSL SLC5A2 DPP4 ADORA2A PDE5A HCAR2 P2RY12 PLK1 MGAM UGT2B7 MAPK9 MAN2A1 EIF2AK3 SI PIM1 HSP90AA1 SIRT2 SLC28A2 MAPK11 MAPK10 LGALS3 PLK3 SYK GBA2 CLK1 TOP1 GRIK1 SLC5A4 DHFR GBA1 SLC22A8 CA14 MME KDM3A GSTP1 MMP8 ELF2 GSTM2 RPS6KA4 IMPDH2 HK1 PRKG1 NLK LGALS1 CSNK1E MTOR EPHA5 ADK MAP3K14 LCK ECE1 PFKFB3 LGALS7 CDK1 DYRK1B TBXA2R F3 MAP2K1 EGFR BECN1 ABCG2 TK2 MMP1 ACE UGT1A3 PYGL HSPA5 RPS6KA3 KDM5B SLCO1B1 UPP1 CLK2 HK2 LGALS9 MAPK1 SNCA ADORA2B IRAK4 GYS1 SLC5A1 JAK2 ERBB2 AGTR1 CBFB ILK SLC10A2 SF3B3 PRF1 UGCG F2 SLC2A1

Column: pone.0339956.s002.xlsx-Sheet1-Name
Genes (13): DPP4 MMP1 IGFBP3 JAK2 LCK SLC2A1 IL1B ERBB2 LGALS3 AGTR1 SYK EGFR PRF1

Column: pone.0339956.s003.xlsx-Sheet1-ID; pone.0339956.s005.xlsx-2-mRNA_TF-selected-node-Mrna; pone.0339956.s006.xlsx-1-mRNA_RBP-selected-node-mRNA
Genes (6): SYK IL1B LGALS3 JAK2 ERBB2 EGFR

Column: pone.0339956.s004.xlsx-Table_S4_mRNA-miRNA_list-Mran
Genes (5): SYK JAK2 LGALS3 IL1B EGFR

Column: pone.0339956.s005.xlsx-2-mRNA_TF-selected-node-TF
Genes (29): FOXA1 EGR1 FOXA2 CEBPB GATA1 HDAC1 IRF1 KLF5 STAT1 ETV1 MAZ ERG SPI1 ELF1 BRD2 CDK9 EP300 HNF4A BRD4 KLF4 ZBTB7A BRD3 CEBPA CTCF SP1 EBF1 HDAC2 ETS1 FLI1

Column: pone.0339956.s006.xlsx-1-mRNA_RBP-selected-node-RBP
Genes (44): YBX1 SRSF1 IGF2BP2 UPF1 NXF1 IGF2BP1 PRPF8 ALYREF IGF2BP3 FIP1L1 HNRNPC PTBP1 DDX3X RBM7 U2AF2 U2AF1 RBFOX2 FUS SSB SCAF8 CSTF2 YTHDF2 ACIN1 YTHDC1 YTHDF3 PCBP2 LARP1 TARDBP YTHDF1 HNRNPU ELAVL3 RNPS1 HNRNPA2B1 RBMX G3BP1 CSTF2T LIN28B HNRNPK ELAVL1 CHTOP SCAF4 DDX54 NONO HNRNPL
